Source: Rummagene, which extracts columns of genes from supplementary tables. Genes are given as human symbols even where the study used another organism, and not in the table's order.

Genes (12): CA9, CCN2, OSBPL6, GAPDH, FAM43A, PHGDH, GDF15, IGFBP3, GCNT1, GADD45B, TMEM18, LMO4
Column: oncotarget-08-103557.nxml--Primers
Caption: 480® II Real-Time PCR System (Roche, Basel, CH). Primers used are listed in Table **1**  Primers and siRNAs used in the studyNameGAPDHCA9GCNT1TMEM18CTGFGDF15PHGDHFAM43ALMO4OSBPL6IGFBP3GADD45BGDF15 ChIP

Paper: PMC5732750
